Source: Rummagene, which extracts columns of genes from supplementary tables. Genes are given as human symbols even where the study used another organism, and not in the table's order.

Genes (6): COL1A1 ACAN RUNX2 SOX9 GAPDH COL2A1
Column: sj-docx-1-tej-10.1177_20417314221122121.docx-0-Gene_name
Caption: sj-docx-1-tej-10.1177_20417314221122121 – Supplemental material for Soft substrates direct stem cell differentiation into the chondrogenic lineage without the use of growth factors  Click here for additional data file

Paper: PMC9528007
